Gene lists read by software from the paper's tables and supplementary files (Rummagene). Names were converted to human gene symbols, whatever the organism studied; row order is not kept.

Genes (1762): GMPPA, WRNIP1, TMEM120B, ARID5B, DALRD3, TAF3, ABCC5, ETV5, C14orf180, DYSF, RPS5, UBE2V1, PGF, MKI67, NDUFS1, PPP4R1, CCDC25, AHR, GLS, NLGN2, WDR18, CDC25B, MAP3K8, MGAT4A, ALOX5, SLC35A2, PSMD12, APRT, PPA2, KCNG1, UBN1, ASRGL1, TSR1, CYB5A, TMEM168, AIMP2, ABCC1, NUP155, ZFHX2, CRTC1, STAT3, RFFL, NKX3-1, NR1D2, CARM1, G3BP1, KYAT1, CDADC1, ZEB1, TCAP, ETV6, TTC17, STX6, CFLAR, MYO9B, CHD2, SLC51A, CDCA2, UBE2T, GNAQ, GALNT12, SRF, TRA2A, KANSL3, EXOG, NRP2, MAP4, TFPI, EML5, CBR4, ABCB4, BCL7C, TAL1, MYO1C, MAP3K7, UBE2C, FURIN, NAIF1, TTC28, UQCC6, NLN, TLL1, GIT1, EGFR, CWC25, FAM20C, ELF1, LGI2, ARRDC3, NUPR1, EDNRB, PPM1B, ASPH, RFXANK, SPSB3, NUFIP1, MFSD6, SRSF9, CEBPG, SLC10A6, TMEM59, ACO1, SIK2, ARHGEF40, PHLDA2, PTCD2, TMOD4, TMEM63B, SIGMAR1, ZNHIT1, MTFR2, COPS2, CD58, MYDGF, JAM3, POR, CDH2, CWC27, IDH3A, GRSF1, EIF4A1, DHX37, SNAP47, ANKS6, TXNDC15, SPATS2, GUSB, TNNT2, MVP, GCLC, INSIG1, RIC1, HOXC6, NONO, GATB, PLXNA2, HEBP2, LMBRD2, CUX1, DLGAP4, MED11, CDR2L, DNAJC18, CFAP65, C6orf89, N4BP2, TRAF6, IRAK1, SHLD2, ETHE1, ALKBH5, PAK1, FBXO8, AGO1, PLEKHG3, BPGM, GDPD3, ARID1A, BASP1, MLLT6, DSTYK, GCNT4, DRG2, ZNF507, PHF20L1, PBX3, MAPRE2, TOPORS, INPP4B, ATG16L1, PIANP, IGFBP3, CLDN12, SENP2, MYD88, TIAL1, MGAT5, SEC31A, LMO7, CKAP5, PPIL1, CPNE1, SAMD12, PTGDR2, YPEL5, SIRT7, SEMA3C, PLPP2, SLC7A11, LNX2, NSD1, ATP5F1B, TIAM2, ACTR10, GNA12, TIMM21, BMPER, EEIG1, NCBP3, ACSF3, SLC35A3, MYCBPAP, DSE, RBM44, VPS39, PPM1M, BCL9L, OXR1, SLC35F3, IL34, SKI, IST1, B4GALT4, TET2, GXYLT2, WASL, LEPROT, INPP5F, HAT1, XPO6, TMED9, AZIN1, F2R, UBE2H, WDR31, ACTN1, CSK, BORCS8, FAF1, FLT1, ZNF575, ITGAV, DAGLB, FBXO38, RAB40C, ZBTB9, ZNF652, USP44, SLC10A5, FAABTP, PPFIA1, FST, VWA1, LRG1, SREBF1, PDIA6, NBEAL1, SGO1, GBF1, COL4A2, TIMM17B, STT3B, MTERF3, SLC75A1, POP7, TCERG1, VWA5A, TMTC3, GGCT, USP38, EDNRA, GSK3B, DPEP1, GNG12, MAT2B, C11orf24, TEFM, MAP2K7, UNC13D, MED16, TBC1D8, UBXN6, CDC14B, BLOC1S4, CCDC47, BLTP1, USP34, FIG4, CNOT4, PEX1, PARVA, RAB27B, FAM114A1, DPP7, SYAP1, JAK1, VIM, TSHZ2, FBRSL1, FCGRT, ABRACL, AMT, CYTH3, GNRH1, ARID5A, TFAP2E, BAZ2A, RMND5B, MON1A, ZBTB25, GM2A, GMPR2, PI4K2B, PRR14, ASH1L, NDST1, RALBP1, CADM3, CMPK1, KLF6, GALNS, TBC1D9B, SLC7A6, LARP7, PFDN4, RHNO1, POMT1, HTR1B, PPP6R3, FRMD4A, ADAMTS10, SCAF8, JSRP1, GLRX, MTPAP, WDR76, POLR3C, BFAR, SCAPER, CD164, ADGRD1, ZHX1, TPGS1, KIAA1614, RAD52, NINJ1, CLN5, FRYL, PRKCA, INTS3, CNPY4, PFN2, PDRG1, BCKDHB, SLC22A5, RNF141, PPP2R5A, RALY, USHBP1, KPNA5, FHOD1, BCL2L13, NAPRT, YAE1, POLR2A, MEF2D, ACTB, IFT25, GRN, EEF2, SLC6A8, ZNF462, ARHGAP5, CENPE, TSPAN9, PSMG3, TMEM68, WFDC1, POLR3GL, HEXD, DARS2, PBK, TMEM222, PCDH7, TGS1, TXNDC5, CYP7B1, SPMIP6, ZMIZ2, CLU, TLN1, SEC16A, IRX1, EBF1, ARGLU1, ATP10A, TPP1, CNOT10, ZFPL1, PDLIM7, JPH3, SLC71A1, HDLBP, NIFK, LRBA, CEP250, APAF1, BAG4, LIMS2, CSRP2, LRCH4, FYTTD1, ZEB2, CDK6, CENPQ, NUAK1, CDAN1, GUCA2B, UBXN2A, SPART, ABCG2, POLDIP2, IL15, GUK1, TADA3, EIF3M, NAAA, NEIL1, DCAF1, CHD6, TMEM9, CHST3, KLHDC4, SAR1A, THNSL1, CHPF2, PCLAF, SKAP1, TYW5, CXorf38, AHNAK, FAM13B, RPP25L, SEC23IP, CHD7, STOM, G6PD, PRKAR1B, LY6H, ACVR1, KLHL24, TIRAP, VPS26A, PEX16, HUNK, FLNA, RSPH9, HDDC2, SYCN, TMOD3, OMA1, CENPK, PAFAH1B3, PNMT, LSG1, AIP, SLC35H1, ARHGEF7, ZFYVE26, ESCO2, ZNF142, TEDC2, SANBR, SLC22A13, TIPRL, FBRS, AURKA, EWSR1, SLC38A10, CLEC16A, BDP1, C22orf23, CDT1, ADAM12, IL1R1, PARP10, SMARCAD1, HECTD3, COX11, LONP2, MVD, TBC1D13, YTHDF1, EXOSC8, BOC, MARK2, PRICKLE4, PRSS53, ADGRG6, WWTR1, ZMYND11, TBC1D1, MLF2, PAPOLG, REXO2, HMOX2, FZD2, ITGAL, MORN4, ZBTB14, ST8SIA4, TRAPPC6B, DPCD, PLA2G10, ARID4A, HEXB, NEK2, RBM6, STOX2, PLEKHG1, AGPAT4, P2RX4, ALKBH1, PMEPA1, ADAMTS2, TRAIP, VGLL3, SERINC1, CTH, LRP4, NUP85, PHF10, RPL12, HMBS, AGPAT2, FAM217A, MPST, LZIC, PARP16, FBXW12, TET3, CDH7, ADAM33, RNF146, TNRC6A, CLTB, PSMD11, CIAPIN1, SEMA4A, BAK1, MEA1, TSHZ1, SF3B3, AEBP1, TSPAN13, MRPS18C, FBXL12, HSP90B1, SNAPC3, MTRFR, SPINDOC, E2F5, SERPINE3, MAD1L1, PAXX, LPP, SP3, DNAJC1, FXN, TTLL1, ENTPD3, TM6SF1, PFAS, THTPA, CAMKK2, KDM4B, RTN3, PLEKHG4, SRPK3, TRIM7, B4GALT1, TMEM208, NAV1, PHACTR2, HTR2A, ZFP36L1, DR1, SERPINH1, RFTN1, ALG9, FNDC3A, TERF2IP, ZNF483, TMX3, RBCK1, RBFOX2, RIPK1, MTCL2, PM20D2, EDA2R, SLC26A8, CPEB2, NEMP2, JMJD1C, LRIG1, TNN, MDM4, LDHA, MPHOSPH8, ATAD2B, DLG5, NDUFB11, ANKRD33B, CCDC28B, SASH1, TGFB3, PDAP1, NXN, PPOX, SDC3, ROGDI, MAP2K3, CDCP1, EMP2, FYCO1, BTRC, PPM1K, AASDHPPT, SLC46A3, ATP13A3, FAS, SGTB, EGFLAM, ADRM1, LRRC28, NUDT3, MPI, CTTN, GLIS3, EIF4G2, PTP4A1, KLHL36, N4BP2L2, SLC39A2, BAZ1B, EVC, RB1CC1, ADAMTS5, NTF3, RXRA, NR3C1, CBFB, WDR38, TMEM151A, HSPA8, ITGA2, CEACAM19, SOX11, ZDHHC12, PTPN21, TMEM88, TCF3, NDUFS5, CIAO2B, GNAO1, BCAR3, SERAC1, UCK2, TSPAN6, FAM114A2, STK17A, EXOC6B, GALNT16, SH3BP1, CRY2, MYH9, DUS3L, WDR37, PCSK7, LRRC39, SNRPA1, SNTB2, SLC6A7, GNMT, FKBP15, SND1, TBL1XR1, DTNBP1, THOC5, PDSS2, PRELID2, NOTCH2, MINPP1, C9orf43, USP27X, KCNK1, ARK2N, CCND3, ACTR1A, PDE7A, ITPR3, DDX31, RLIG1, OBI1, BICD2, RGP1, DYRK2, HAS2, NSUN4, PDE4B, ZFYVE16, CLASP1, EIF4G3, CCDC66, SCN7A, SH3BP4, GHR, MED30, ZDHHC16, ERMP1, HELQ, TRAPPC10, EPHB3, USP54, PIP5K1C, CORO1A, EIF4E3, WDR1, SMYD4, MGAT4B, VASH1, SPECC1, NANS, ZNF646, FKBP1B, SPSB1, TDRP, DIAPH1, MME, LARS1, PIGG, RSAD1, PCOLCE2, SLC9A1, TFEB, SULT1C4, ARHGDIA, SUGP2, MET, TRUB1, DEDD, SLC22A23, HMGXB3, CYBA, SPRY4, MMP15, SIDT2, AP2A2, RHOT2, DERL1, NUP98, SLC38A9, CYLD, STARD9, IFT54, HOXC8, SETD2, NAV2, SOCS3, BCAP29, RBL2, CHST10, MRPL14, HIPK1, DXO, TESK2, EPC1, ACVR2A, IQGAP3, CHCHD4, KIF23, HMGB3, CD302, NOP16, TGFBR2, EDAR, PLEKHA3, TKT, SLC25A30, FXR1, KSR1, DST, SRP72, SFSWAP, PELO, BTD, TPX2, DDX18, ICE1, ERLIN1, SYT12, ARB2A, SLC12A6, CTSC, DDX6, DRAM2, SETD7, CNIH4, GRHPR, CBX7, PRPF38B, RNMT, ISM1, SUZ12, CTSO, PLEKHJ1, KATNBL1, UBE2O, PTGES, EIF4ENIF1, MPDU1, CPSF1, CADM4, ELP5, TK1, DIMT1, YTHDC1, EHF, SUOX, WTIP, ANO8, ACKR5, PABPC1L, HNRNPM, RNFT1, BOLA3, SETBP1, LPIN1, CSNK1E, SULF2, CCSAP, NAA50, PEX6, SKAP2, DGKH, HYAL3, TWF1, WWP2, SIRAL1, ADM, MPG, CYB5D1, CANX, SFXN4, SBDS, IL27, CNTN4, MAML1, KLHL18, NAA30, RRP7A, GNB1, CPNE2, NARS1, DDAH2, GALNT17, IFT43, KDM4A, TMED8, PIK3CG, LIAS, MAGT1, DYNC1LI2, BICDL1, SYT15, ALDH6A1, SEC61A1, EFTUD2, SLC7A8, PLCL2, GATD1, FUBP1, C6orf120, DOCK6, XPC, SLC7A1, CMC1, PTP4A3, TANC1, SLC30A5, CUL2, BLTP2, MRPS22, CYBRD1, SCRT1, EPHB1, PTPN12, N4BP1, RPL7L1, CTHRC1, RIOK3, MTF1, BMPR1B, S100A10, STAMBPL1, TRIM33, MFSD8, FXR2, CYP1B1, STEAP3, NSF, GPR137B, DDX54, RNF125, EGFL7, PCGF5, TEPSIN, ZYX, FKBP5, GRK5, MYPOP, EXOSC2, NPRL2, RRP12, GCN1, SDR42E1, TIGD1, TUBG2, SDK1, TMEM106A, USP49, ABHD17A, FEN1, PAIP2, ULK3, RBM5, TICAM1, E2F7, RAB1A, GUCY1B1, PDE4DIP, OTUB1, POC1A, EAF2, CDH11, RWDD4, INKA2, CBL, TNK2, SLC36A1, TAOK2, FAM117A, FRMD8, SLC12A9, GPALPP1, SMCR8, DMGDH, TMEM243, COMMD4, ABHD2, ITGB1, CENPF, ALAD, PSMB4, FUT4, IMPACT, CRABP1, AGGF1, ANTXR2, MAP4K4, SUPT20H, ME1, MSRB1, RABEP2, DGAT1, ZNF622, HAPSTR1, TMEM204, NRBF2, CTSK, CNPY3, CIMIP2A, CAPN15, C1QL3, PPP2R5D, CEMIP2, SEC13, HMBOX1, VEGFA, KCNIP1, YIPF4, RAD51B, SPRTN, TPBG, CAVIN1, RDH5, EI24, ARMC6, MRPL16, NCDN, ELP6, SPRING1, TPST1, TMEM161B, ZFC3H1, KIAA0319L, SEC24B, PGM3, ARHGAP21, NFIC, NFAT5, CORO1C, ZNF592, SOAT1, GOLM1, WDR45B, SCPEP1, LRCH3, ZBTB18, CPXM2, ANK2, PHF7, INPP1, SOX4, CAPG, APMAP, CRTC3, ADAR, GTF2A1, ZC3H6, ATXN7L2, ST8SIA5, CCN1, ZNF574, CKAP4, DPH5, FZD7, RBM38, ANXA11, TYMP, USP33, S1PR5, TCIRG1, NUP58, EML2, CHMP2B, SECISBP2L, SRRT, HDAC7, LAD1, HDAC4, KLHDC10, CYC1, MAP3K13, SLC4A7, WNK1, MRPL4, AGPAT5, TBX3, CRYBG3, REEP3, DUSP5, MCCC2, GLYCTK, BCAT2, VAT1, HSD3B7, NOC3L, ZFTRAF1, USPL1, CD81, CHID1, ABCA2, RAB35, CA9, LRRC8B, MYO6, GTF3A, SQSTM1, ABHD10, CACNA2D1, GREM1, RRP1B, RER1, TSEN34, ZNF774, HOOK2, SDE2, DSN1, ERG28, ALG5, PKD2, ITPRIPL2, VAPA, RBMS3, EBF4, PRPF40A, ATPSCKMT, FSCN3, COPS4, PPP1R9B, ORC1, TSHZ3, NATD1, ALKBH8, PDGFRB, NSA2, TPRKB, CREB3L1, BRI3BP, IL1R2, RRAS2, SOX13, CA13, TMEM181, TM9SF4, ABCB10, TYMS, PNISR, ECI2, DPT, CENPI, SPTY2D1, GIGYF1, ZDHHC17, BYSL, AVIL, ANKH, MAPKAPK3, EEFSEC, ITPR2, APPBP2, ADAMTS9, ITGA6, OGA, PLRG1, DPYSL2, PRKD3, DTX4, STAT5B, FBXL3, SETD1B, ATG2B, VPS36, SH3BP5, TBX5, XPNPEP1, RNF216, FLII, ZFP64, BRCA2, GLMN, MAN1A1, EHBP1, DGKZ, ATP5PF, MCM4, IDUA, ZNF362, CORO6, GABRA5, MRPS7, CAMKMT, CEP104, LRP12, CAMSAP1, AGPS, TIMP2, ABCE1, PIGA, SYNE2, RAB31, OSER1, CCT5, GOT1, PLAGL2, LPCAT1, TM9SF3, LIPA, UBL4A, HSD17B11, RPRD1B, SMOC2, CKAP2, SPCS3, HEG1, CCDC149, SLC6A2, NFASC, NT5M, COG4, ARNT, PAPPA, SHARPIN, TDG, CLN8, RAD54L, HHEX, JMJD4, GATAD2B, CUL1, GNS, MAP3K11, SLC27A1, GAR1, BCCIP, ANKRD28, USP36, PHLDA3, FADS1, MND1, POLR1D, LANCL2, RECK, TIGD2, CAMSAP2, TLR2, TM4SF1, FAP, FBF1, TNFRSF1B, ZNF618, TEAD4, DPM1, LIMK1, TGFA, MSN, SLC5A11, DDX17, AMPD2, NEK9, ZSWIM6, PARP12, ARID1B, NOLC1, CDC27, POLR3G, ARRDC2, GAK, IPO11, SOCS6, DHCR24, ADGRG3, SCD, FOXN3, PIK3C2B, GABARAPL2, AFF4, TCEA2, PALB2, STX11, ETV7, UBTF, PHC3, COX15, TUT7, LRRC40, YTHDC2, TRPC4, POLK, SLC30A9, RNF10, TMCC2, IFRD2, TGIF2, ECRG4, LRRC7, EHMT2, DNAJA1, HSPE1, PTS, DNAJC7, SLC25A22, FAM168B, GBA2, LRRCC1, ETFRF1, CLIP2, BBS10, SIN3A, TTC39B, ARFIP1, WNT5A, FRRS1, HPRT1, RALGAPB, SRPRA, FOXRED1, NACAD, RPRD2, PPWD1, FMNL2, NRSN1, ERC1, KRT23, DNMT3L, LAMB1, SMAD9, BAIAP2, DDX51, SSPN, KLC2, RIC8B, PHC2, TOMM22, PGM2, CCDC154, PCDHAC1, CIRBP, LIPG, HOXA7, RASSF1, RPS6KA1, TEX264, SYNM, ARCN1, GSR, ZWILCH, PTGFRN, MRPS23, TBX1, BPTF, SPRYD7, IFNGR1, DROSHA, SRSF11, CHD9, RPS6KA2, COL8A1, UBAP1, TNPO1, ABCB1, ADSS2, DOT1L, USP2, GNAI2, AP2M1, ST3GAL4, MED20, P3H2, SLC25A18, DCP1A, EIF5B, TCF7L2, STEAP2, GGH, E2F4, DHRS7, UMAD1, NAT10, TGIF1, PRDM4, DMTF1, PPP2R1A, AP5M1, EPB41L5, SPIDR, MAP3K1, NARF, SLC25A38, SLC33A1, TRAPPC13, BCLAF1, NCSTN, HDAC11, RAD18, RNF44, SAAL1, ANKRD13C, CREBL2, GTF2E1, HNRNPH3, CARMIL2, FRMD5, GPR68, CREBRF, SLIT3, NEBL, ORC4, SYNJ2, ITSN2, JAG1, KLHL8, CDIP1, GLYR1, HCFC2, RMP64, RALA, FNIP1, PCYOX1L, PYCR3, PLEKHO1, SNX30, DIP2B, PSMD7, SLC20A1, USP31, SMARCA4, PPL, SSR1, FBXL6, MED12, PHF19, TMEM120A, SMPDL3A, TIA1, BEND3, HAGH, RAB43, NGDN, FADD, ZNF654, CDKN2AIP, PURB, EXOC7, PTDSS1, SPPL2A, SERPINB2, GAS6, CSF1, ACAD8, SWT1, ARMC7, ABI3, ATL2, METTL27, SSH1, GRB2, SUB1, ADAT1, AJUBA, CRBN, SSBP4, CFAP119, SLC4A11, AIRE, ZFHX3, FOXN2, CYP27B1, PLAGL1, TRMT61B, CCNG1, GOT2, NUCB2, ARL14EP, MARK3, COPG1, ZNF385D, WDR77, HMGCS1, POGLUT1, TNRC6C, GGA3, EPN2, NHSL1, MAN1A2, ZNF672, QSOX2, CCDC174, GJC1, WDR6, NDFIP1, ARSI, UBE2Q2, PANX1, MRPL17, SLC45A4, TBC1D15, TRMT13, NAB1, ITM2B, CMTM6, DIS3L, CHD3, UBXN4, EEF1D, HMGN3, TMEM229B, UBFD1, MCMBP, FTO, CAPN7, MAN2C1, NOG, GLE1, FDX1, CCND1, AFF1, MOCS2, TRIM26, ZYG11B, BLTP3B, SGPP1, PAXIP1, FBXW4, SNRNP48, MAP3K6, LIPH, ADAMTS14, UBE2J2, DOCK7, OAZ1, IGBP1, HM13, PAFAH1B1, MMP14, OXSM, MARK1, USP13, API5, BICRAL, B3GNT9, THBS1, PIK3R5, CEMIP, SH3BP2, SBF2, CDIPT, ANKRD50, SERINC3, STOML2, ATF4, PCNX2, APH1B, RMC1, TOMM34, LPGAT1, TUBD1, XPO1, MXD4, EXOSC4, RGS3, NPR2, DCLK2, CAMTA2, PROSER2, PLAUR, FZD6, SREK1, WNT2, TM7SF3, CALCOCO1, CPSF6, GLOD4, STK39, CIP2A, GPR146, CABLES1, SMAD7, CSDE1, TIMM8B, CHST7, SUCLA2, COL16A1, PHETA1, PPP4R3B, NSUN2, CFL2, ANKRD6, SLC16A1, ZMAT2, COL6A2, HGS, CPNE3, STARD13, DCTN5, KIF1C, SYNGR2, PHB1, IQSEC1, CBARP, POSTN, SHCBP1, EHBP1L1, KCNMB4, VANGL1, RIT1, NAB2, LSM12, NAA40, UBAC2, SLTM, FIP1L1, HNRNPA3, MTDH, SS18, UBAP2L, CBFA2T3, VPS29, SNX9, KPNA6, ENTREP1, OSBPL10, UBR2, SLC6A9, CAV2, EVI5, HOGA1, SLC25A36, SMARCD3, GEMIN6, MAZ, CNBP, PLEKHM1, ATAD5, RAB39A, RYBP, PHLDA1, NME4, TMBIM1, MYH10, RPN1, IGF2BP2, RFX5, PLK4, HNRNPA2B1, TAF15, TPI1, ALDH7A1, MAST4, TRMT11, PTCHD3, PACC1, DDX52, FUT1, RP9, TXNDC9, COG3, GNPDA1, DOC2A, ZNF512B, KIFC1, ATP11B, ATP9B, ZNRD2, ZDHHC7, PACSIN1, SCAMP1, TUBA1A, MCM3, ENDOG, GIPC1, WIPI2, FOXO1, KDM1A, BZW1, RFXAP, DIPK2A, MED24, CD63, PPP3CB, MRM1, HGF, PHF2, PPFIA4, GID8, ZNF189, SAMD8, SGPL1, MAPK9, DENND3, ANXA5, FOXP1, RAB11FIP3, LIMA1, UCHL3, GTPBP8, RNF40, YKT6, PSMB7, EFCAB14, MRPL9, DENND2B, CUL5, FZD1, TES, DCPS, SLC25A37, OSBPL11, COMMD9, HSPA1L, SON, ATAT1, KATNIP, IQGAP1, RPL18A, GIPR, C5orf22, MLLT10, FIS1, POLL, CNOT6, AKAP11, TNFAIP6, UQCRQ, PDS5B, CD200, EPG5, HECTD1, ZDHHC8, ZNF326, LACC1, PHF20, LMO4, IMMP2L, HDHD2, TSFM, S100A11, STAG1, FLT3LG, SRD5A1, SAMD4A, TACC2, CPD, LDLRAD3, HPCAL1, CEP57L1, BBX, DLG1, MYO18A, CD320, EMILIN3, DCAF17, REM2, MAP1S, TONSL, RUSC2, KIF21B, PTBP3, SLC6A17, HEXIM2, COL5A3, MINK1, USP47, RPL27A, RSF1, PDGFC, HYPK, UBA7, NEIL3, MTSS1, FANCE, ARHGAP35, PBX1, LRP10, LMCD1, FAM149A, NUDT19, ALDH1L2, COPA, TPCN2, STS, TOX4, STAT2, ZFAND5, CARS1, RRP8, PLK2, DYNLL2, TEKT2, IPO8, TNNC1, CHD4, GAB1, DLGAP1, CUX2, PDHX, TECPR2, FAM161B, ESCO1, CCDC32, BNIP3L
Column: mmc5.xlsx-Fibroblasts-Unnamed_13
Caption: for activating mutations in expressed devil orthologous genes of the involved pathways (Figures S1G–S1I; **Table S4**)  Table S4. Variant Calling Analysis, Related to Figure 1

Paper: PMC6335503 (part 4 of 4)
